Paper: PMC12142726
Source: Rummagene, which extracts columns of genes from supplementary tables. Genes are given as human symbols even where the study used another organism, and not in the table's order.

Column: MEN-25-e13860-s001.pdf-9-Candidate
Genes (12): LSG1, NLRC3, LACC1, KIF1B, NCAPG2, SLC5A3, BFAR, XIAP, SLC30A5, SLC47A2, LANCL3, ANKMY2

Column: MEN-25-e13860-s001.pdf-10-Unnamed_4
Genes (14): CXCL6, TMBIM4, PTPRT, RUFY3, UBE3A, LPO, SLC22A13, EML5, GZMA, CNIH3, WIPF2, POU2F3, CEP20, GPALPP1

Column: MEN-25-e13860-s001.pdf-11-Unnamed_4
Genes (14): RABGEF1, TMEM72, SHANK2, POU1F1, ANKAR, KPNA6, CSPP1, CCDC80, RDH14, JMJD7, SLFN5, NHSL1, TIRAP, HBE1

Column: MEN-25-e13860-s001.pdf-12-Unnamed_4
Genes (12): CASP3, GZMA, USH1G, SLC7A8, GLI1, MRE11, DVL1, SCRIB, DHRS7B, ZEB1, SLC7A11, TIMM9

Column: MEN-25-e13860-s001.pdf-13-Unnamed_4
Genes (14): ATF7, SYTL5, CATSPERT, OPRK1, SLC10A1, ARHGEF12, KDR, SLC39A8, FAABTP, KIAA0040, RAB3D, ADAMTS17, COPS8, HNRNPUL1

Column: MEN-25-e13860-s001.pdf-14-Unnamed_4
Genes (13): MAK, POFUT3, PPM1D, MYO18A, CCBE1, TMCO2, SPATS1, CR2, APBA2, CDC14A, COLGALT1, ZUP1, UFM1

Column: MEN-25-e13860-s001.pdf-15-Unnamed_4
Genes (14): CHST11, ADIG, POMK, SFTA2, NOS1, SCTR, LRRC40, SLC10A1, AGTPBP1, KHDRBS1, TXNDC16, TTPAL, MRE11, TBL1XR1

Column: MEN-25-e13860-s001.pdf-16-Unnamed_4
Genes (10): TIGIT, VPREB3, ZNF514, ST6GALNAC2, COL9A3, SLC10A1, PXK, FCRLA, MRE11, ZHX3
